Paper: PMC7524861
Gene lists read by software from the paper's tables and supplementary files (Rummagene). Names were converted to human gene symbols, whatever the organism studied; row order is not kept.

Column: 109_2020_1967_MOESM1_ESM.docx-0-Gene
Caption: The cohort of mitochondrial patients is described in the Supplementary table **1**  (DOCX 602 kb)
Genes (16): DNA2 IBA57 MGME1 MT-ATP6 MT-CO2 MT-ND3 MT-ND4 MT-ND6 OPA1 POLG RARS2 SDHA SLC25A46 SSBP1 SUCLA2 TWNK
